Paper: PMC4383480
Source: Rummagene, which extracts columns of genes from supplementary tables. Genes are given as human symbols even where the study used another organism, and not in the table's order.

Column: pone.0123368.s001.xls-Sheet1-Table_S1_Differential_transcriptome_on_factor_breed
Caption: The title for **S1 Table**  Gene Sets Uniquely Significant at Week 20.Columns 4 and 5 are the regression p and q values. Columns 6–10 are the p-values for each time point and whether the gene was differentially over or under expressed in Duroc compared to Yorkshire. Empty cells indicate that the weekly p-values did not achieve significance.(XLS)  Click here for additional data file
Genes (162): LIMCH1 TGFBI TES ECHDC2 GJA1 SPTB ENPP2 PNPT1 CAV1 NMRK1 ELOVL5 PEAR1 EMP2 LGALS3 TACSTD2 FZD4 ATP11C SPARCL1 CELF2 RAB15 LRP11 CRY1 PRPF40A DDX47 CDH5 MTMR9 PLVAP ANAPC1 COL4A1 HLA-A AP1S2 PMEPA1 TSPAN13 FZD7 CD81 IGSF9 EPB41 JAG1 HSPG2 PHLDB2 MRTFB TMEM243 MRS2 HACD2 PALM2AKAP2 CCDC80 ASPN NRARP MFAP5 FHL1 CST6 AK5 PDE4B GJA4 ITM2A LRATD1 PROS1 SNRNP40 COA5 KANSL1L ZRANB1 IER5 GABARAPL2 MAPRE1 HSD17B2 RPS27 CXCL14 SGK1 CLIC5 ZC3H4 CHPT1 ECM2 KLF4 TYR DUSP5 SERPINF1 RIOK3 DLC1 ID4 EPB41L2 C1R CLDN11 ABAT PDZRN3 NET1 MRAS TRIM2 MEDAG OAZ2 PDCD4 CFH TPP1 HSPB8 LAYN NID1 KIF15 SNRPG GPRC5D KPNA1 UCHL1 SLC2A3 ABLIM3 GDF11 CNRIP1 NIFK GNG11 RAB12 FGFR1 PRIM2 PTPRM ARF6 HSD3B2 BAMBI LAMA4 VGLL4 FCER1A HNRNPLL TEK NREP SLC24A5 NME1 ALDH2 COL5A3 XKRX KCNJ13 ZNF462 MACF1 PDGFD CPED1 NOS3 TBL1XR1 BZW2 PRXL2A B2M DRAM1 GPX4 MDFIC TOX3 PPP1R2 FBXW7 PCED1A SLC38A2 MMRN1 ARHGDIB PMPCB CHRDL1 ACAA1 ANXA5 TWIST1 ITIH5 FGF18 ENDOD1 PPM1E COL15A1 FERMT2 SLC7A1 LRRC40 MME PCOLCE NPNT RPAP2 TNS1
